Source: Rummagene, which extracts columns of genes from supplementary tables. Genes are given as human symbols even where the study used another organism, and not in the table's order.

Genes (6): PAF1, POLR2A, SRSF1, SSRP1, SUPT5H, ZC3H4
Column: Supplemental_materials.pdf-96-Unnamed_0

Paper: PMC12581951
